Source: Rummagene, which extracts columns of genes from supplementary tables. Genes are given as human symbols even where the study used another organism, and not in the table's order.

Genes (27): GPR146, CCL5, B2M, IL12RB2, HLA-E, CD40, PMCH, CLEC4C, CD4, EVI2B, DDX4, CCL17, PDCD1, CD8A, CMA1, IFNG, CD2, PRF1, CXCL10, KLRC1, ITM2C, VSIR, IDO1, CD1A, CCL16, BTLA, BACH2
Column: Table3.XLS-Sheet1-CD83
Caption: Click here for additional data file

Genes (25): HLA-A, GZMA, CXCL13, BANK1, CD38, TBX21, KLRF1, MS4A2, CD1E, CD274, CD68, CCL22, VSIR, PLAT, HSD17B11, SELP, TPO, LAG3, CD58, TMPRSS6, IFIT1, CD226, CXCR3, LAIR2, CD19
Column: Table3.XLS-Sheet1-LAMP3
Caption: Click here for additional data file

Genes (22): CD8B, CTLA4, CD70, AHR, CLEC5A, BLK, TGFBR2, CTSC, THEMIS2, HLA-C, IFIT2, TPSAB1, SMAD2, CD160, CXCR5, CD27, CCND1, TAP1, CD209, LGALS9, KDM6B, GZMB
Column: Table3.XLS-Sheet1-CCL1
Caption: Click here for additional data file

Genes (18): STAT4, LGMN, PDCD1LG2, CXCL10, ICOSLG, GLYR1, MEGF9, TNFRSF9, CD244, CXCL2, CCL13, LAPTM4B, CYBB, CXCR6, CD28, BTLA, IFIT3, IL3RA
Column: Table3.XLS-Sheet1-Unnamed_4
Caption: Click here for additional data file

Genes (16): CD274, PLAUR, CD79A, GATA3, MNDA, FUCA1, CXCL13, CD38, NECTIN3, HLA-DQB1, CD40LG, ICOS, IRF7, CCL14, SLAMF1, TFRC
Column: Table3.XLS-Sheet1-Unnamed_5
Caption: Click here for additional data file

Genes (17): ISG20, AIM2, IRF8, CD79B, F5, GPNMB, HLA-DQB2, TGFBR3, CTLA4, IL12RB2, RNF145, ICOS, CD80, NLRP12, TNFSF14, CXCL9, IL26
Column: Table3.XLS-Sheet1-Unnamed_6
Caption: Click here for additional data file

Genes (16): MMP7, TIGIT, LTA, HAVCR2, GNLY, TNFSF15, PDCD1LG2, PADI4, LILRA4, IL11RA, FCRL1, HLA-DQA2, MX1, NETO2, HS3ST2, SLAMF1
Column: Table3.XLS-Sheet1-Unnamed_7
Caption: Click here for additional data file

Genes (16): GZMB, HLA-DQA1, TNFSF18, CSF2, MX2, LAG3, SELL, TIGIT, KLRD1, TNFRSF18, CCL11, ADAT2, PHEX, ICAM1, LGMN, FCRL3
Column: Table3.XLS-Sheet1-Unnamed_8
Caption: Click here for additional data file

Genes (15): RSAD2, MX2, CHST2, LAIR1, HVCN1, IL4I1, CD70, TRANK1, TNFSF4, MMP9, TNFRSF25, IRF4, PLD4, HLA-A, IFNG
Column: Table3.XLS-Sheet1-Unnamed_9
Caption: Click here for additional data file

Genes (14): TNFSF9, IL33, HLA-DMA, CXCL9, TM4SF19, CTLA4, TIGIT, PTCRA, TNFRSF4, PRKCQ, IL12A, TNFSF8, RALGPS2, TNFSF10
Column: Table3.XLS-Sheet1-Unnamed_10
Caption: Click here for additional data file

Genes (9): TNFSF9, FCRL5, CXCL12, ANXA1, HLA-DOB, ICOSLG, TNFRSF8, IL12B, NFE2L3
Column: Table3.XLS-Sheet1-Unnamed_11
Caption: Click here for additional data file

Genes (8): IRF1, LIMA1, SIRPG, CXCL10, HLA-DRB1, TLR2, KIR3DL1, TNFRSF9
Column: Table3.XLS-Sheet1-Unnamed_12
Caption: Click here for additional data file

Genes (8): PLA2G2D, TNFSF14, HFE, BMPER, IL1R2, LPXN, PRF1, CD86
Column: Table3.XLS-Sheet1-Unnamed_13
Caption: Click here for additional data file

Genes (7): IL2RG, STAT1, ICOS, ITGA2, BMP8A, PDCD1, HLA-B
Column: Table3.XLS-Sheet1-Unnamed_14
Caption: Click here for additional data file

Genes (7): MX1, HSDL2, TBX21, CXCL11, CCL5, HLA-DRB5, LAIR1
Column: Table3.XLS-Sheet1-Unnamed_15
Caption: Click here for additional data file

Genes (6): HLA-DOA, LCK, HMOX1, TNFRSF8, HTATIP2, IL21R
Column: Table3.XLS-Sheet1-Unnamed_16
Caption: Click here for additional data file

Genes (6): TNFSF15, FKBP1A, IL17B, TRAF3IP3, HLA-DPB1, CD276
Column: Table3.XLS-Sheet1-Unnamed_17
Caption: Click here for additional data file

Genes (6): TNFRSF14, HLA-DRA, TIGIT, TNFRSF9, TIRAP, CD86
Column: Table3.XLS-Sheet1-Unnamed_18
Caption: Click here for additional data file

Genes (5): CCR8, ILF2, IDO2, MAL, IL33
Column: Table3.XLS-Sheet1-Unnamed_19
Caption: Click here for additional data file

Genes (5): CX3CR1, LILRB1, LTA, CD276, PTGES
Column: Table3.XLS-Sheet1-Unnamed_20
Caption: Click here for additional data file

Genes (6): DOK2, CCR8, CD40, TNFRSF12A, SLC35F2, HLA-F
Column: Table3.XLS-Sheet1-Unnamed_21
Caption: Click here for additional data file

Genes (6): HLA-G, IL21R, CD6, TNFRSF4, SCARB1, TNFSF12
Column: Table3.XLS-Sheet1-Unnamed_22
Caption: Click here for additional data file

Genes (6): CD14, TNFSF14, AHCYL1, PAG1, CSF3, HLA-DMB
Column: Table3.XLS-Sheet1-Unnamed_23
Caption: Click here for additional data file

Genes (6): SOCS2, BLNK, LAX1, HHLA2, HLA-DPA1, TNFSF4
Column: Table3.XLS-Sheet1-Unnamed_24
Caption: Click here for additional data file

Genes (5): PLEK, ETV7, CD244, IFIT3, BMP3
Column: Table3.XLS-Sheet1-Unnamed_25
Caption: Click here for additional data file

Genes (5): CX3CL1, RETNLB, CD274, BCL2L1, PIK3CD
Column: Table3.XLS-Sheet1-Unnamed_26
Caption: Click here for additional data file

Genes (5): RRAGB, BMP5, IFIT2, SLAMF1, HAVCR2
Column: Table3.XLS-Sheet1-Unnamed_27
Caption: Click here for additional data file

Genes (5): CXCR2, ACSL4, XCL1, ISG15, CD27
Column: Table3.XLS-Sheet1-Unnamed_28
Caption: Click here for additional data file

Genes (5): GPR171, OAS2, BTLA, CHRNA6, TNFRSF10D
Column: Table3.XLS-Sheet1-Unnamed_29
Caption: Click here for additional data file

Genes (5): BATF, LGALS9, XCL2, REL, BMP2
Column: Table3.XLS-Sheet1-Unnamed_30
Caption: Click here for additional data file

Genes (5): TBX21, CXCL14, TMIGD2, LAX1, OAS3
Column: Table3.XLS-Sheet1-Unnamed_31
Caption: Click here for additional data file

Genes (5): CD2, ADPRH, CD28, CD44, CCL28
Column: Table3.XLS-Sheet1-Unnamed_32
Caption: Click here for additional data file

Genes (5): PPARG, TNFRSF4, CXCL3, CD48, CD53
Column: Table3.XLS-Sheet1-Unnamed_33
Caption: Click here for additional data file

Genes (5): TNFRSF25, BMP6, KLHL6, BST2, ANKRD10
Column: Table3.XLS-Sheet1-Unnamed_34
Caption: Click here for additional data file

Genes (5): CCL21, CD40LG, CD274, SLAMF6, OAS1
Column: Table3.XLS-Sheet1-Unnamed_35
Caption: Click here for additional data file

Genes (5): NOX1, CD40, CXCL9, ADORA2A, CASP1
Column: Table3.XLS-Sheet1-Unnamed_36
Caption: Click here for additional data file

Genes (5): SIT1, VTCN1, PLA2G2A, LY75, CCL23
Column: Table3.XLS-Sheet1-Unnamed_37
Caption: Click here for additional data file

Genes (5): NPTN, TNFRSF4, CD160, IL6, IFIT1
Column: Table3.XLS-Sheet1-Unnamed_38
Caption: Click here for additional data file

Genes (5): IFITM3, CD44, CD79A, TNFRSF18, SSTR3
Column: Table3.XLS-Sheet1-Unnamed_39
Caption: Click here for additional data file

Genes (5): IL1RN, IL17RD, TNFSF18, CD247, GRSF1
Column: Table3.XLS-Sheet1-Unnamed_40
Caption: Click here for additional data file

Genes (5): UGT2A3, KPNA2, MRPL37, SRI, ACAA2
Column: Table2.DOC-0-Gene
Caption: Click here for additional data file

Paper: PMC8710730
